Paper: PMC9886283 (part 215 of 238)
Gene lists read by software from the paper's tables and supplementary files (Rummagene). Names were converted to human gene symbols, whatever the organism studied; row order is not kept.

Column: Table1.XLSX-target_module_dn_symbol-Unnamed_179
Caption: Click here for additional data file
Genes (2467): A2M AAK1 AARS1 ABCE1 ABCF2 ABCG4 ABI3BP ABL1 ACAN ACAP1 ACAT1 ACLY ACOT9 ACP1 ACP3 ACSBG1 ACSL5 ACSM5 ACTB ACTG2 ACTL6B ACTN3 ACTR1B ACVRL1 ADAM10 ADAMTS1 ADAMTS9 ADAMTSL2 ADAMTSL3 ADCY7 ADGRA2 ADGRE2 ADGRG2 ADGRL1 ADH5 ADIPOR1 ADM ADM2 ADORA3 ADRM1 ADSL AEBP1 AEN AFAP1 AFTPH AGAP1 AGBL2 AGK AGO4 AGRN AGTPBP1 AIF1 AK1 AKAP5 AKAP7 AKR1B1 AKT3 AKTIP ALAD ALDH1A3 ALDH1B1 ALDH1L1 ALDH9A1 ALDOA ALG12 ALG5 ALG6 ALOX15B ALOX5 ALPK3 ALPL AMBRA1 AMD1 ANAPC1 ANAPC13 ANAPC15 ANAPC5 ANGPT2 ANGPTL2 ANK3 ANKH ANKLE2 ANO2 ANP32B ANP32E ANXA2 ANXA3 ANXA4 ANXA9 AP1B1 AP1G2 AP3D1 AP4E1 AP5Z1 APBB1 APEH APEX1 APH1A APH1B API5 APOBEC3G APOBR APOL1 APP APPBP2 AQP7 AQR ARAF ARAP2 ARF1 ARF4 ARFGAP3 ARHGAP1 ARHGAP10 ARHGAP19 ARHGAP5 ARHGDIA ARHGDIG ARHGEF1 ARHGEF17 ARID3B ARID4A ARID4B ARL1 ARL2 ARL2BP ARL6IP1 ARL6IP5 ARMC7 ARMCX2 ARMH3 ARPP19 ARSB ASAH1 ASCC3 ASF1A ASF1B ASGR1 ASPH ASPM ASTE1 ATAD2 ATF1 ATF4 ATF5 ATF7IP2 ATG13 ATG4B ATG5 ATIC ATOX1 ATP13A1 ATP13A2 ATP1B1 ATP1B2 ATP1B3 ATP2B2 ATP5F1C ATP5F1E ATP5IF1 ATP5MC1 ATP5MC2 ATP5PF ATP5PO ATP6V0B ATRAID ATRNL1 ATXN7L3B AURKA AURKAIP1 B3GALNT1 B3GNT3 B3GNT4 B4GALT2 BACH2 BAD BAIAP3 BANK1 BANP BAP1 BARD1 BASP1 BAZ1A BAZ1B BAZ2B BBC3 BBS9 BBX BCAN BCAS2 BCKDK BCL7B BDH1 BEGAIN BFSP1 BIN1 BIRC5 BLM BLVRA BLZF1 BNC1 BOP1 BORA BRD2 BRD3 BRD4 BRD7 BRF1 BRINP1 BRINP3 BRIP1 BRSK2 BSN BST2 BTBD2 BTBD8 BTG1 BTG3 BTN3A1 BTN3A3 BUB1 BUB3 BUD23 BZW1 C10orf88 C11orf58 C11orf68 C14orf132 C1QTNF1 C1RL C2 C21orf91 C2CD5 C2orf68 C5orf15 C6 CA11 CA4 CAB39L CABP1 CACFD1 CACNA1C CACNA1D CACNA1H CACNB1 CACYBP CALM3 CAMK1 CAMK1G CAMLG CANX CAP1 CAPG CAPN7 CAPNS1 CAPZA1 CAPZA2 CARD9 CARF CARHSP1 CARM1 CASK CASP8 CASP9 CASQ1 CASS4 CAST CAV1 CAVIN2 CBFA2T2 CBFB CBL CBLN1 CBR4 CBX5 CCDC102B CCDC25 CCDC59 CCDC68 CCHCR1 CCN1 CCN5 CCNA2 CCND3 CCNG1 CCNL1 CCRL2 CCT2 CCT3 CCT4 CCT6A CCT7 CD151 CD160 CD209 CD27 CD28 CD300C CD320 CD47 CD53 CD58 CD6 CD68 CD72 CD79A CD81 CD83 CD99 CDC123 CDC14B CDC16 CDC20 CDC25A CDC25B CDC34 CDC37 CDCA3 CDCA8 CDH2 CDH9 CDK1 CDK12 CDK14 CDK18 CDK2AP1 CDK4 CDK5 CDK5RAP1 CDK7 CDK9 CDKN1B CDKN2A CDKN2C CDKN2D CDON CDR2L CEBPB CELF1 CELF3 CELSR1 CENPF CENPN CENPQ CENPU CEP104 CEP15 CEP162 CEP164 CEP170B CEP192 CEP295 CEP55 CEP70 CERS4 CERT1 CFAP44 CFDP1 CHAC1 CHAD CHAF1B CHCHD2 CHD5 CHEK2 CHGB CHKB CHMP4A CHMP7 CHORDC1 CHP2 CHPF2 CHPT1 CHRD CHST11 CHTOP CIC CIITA CILP CIRSR CIT CKAP4 CLASP2 CLDND1 CLEC10A CLEC5A CLIC4 CLIC5 CLIP3 CLN6 CLSTN1 CLU CMA1 CMC2 CNBP CNDP2 CNGA1 CNIH4 CNNM4 CNOT1 CNOT6 CNOT7 CNOT9 CNP CNR2 CNTLN CNTNAP2 COA3 COASY COG2 COG4 COL16A1 COL8A2 COMMD3 COMMD4 COMMD9 COMT COPB1 COPB2 COPG1 COPS2 COPS6 COQ10B COQ2 COQ3 COQ9 CORO1A COTL1 COX15 COX4I1 COX6B1 COX6C COX7A2 COX8A CPA4 CPE CPEB1 CPED1 CPNE1 CPNE3 CPSF4 CPT1A CRABP2 CRB1 CREBBP CREM CRLF1 CRY1 CRYBG2 CRYL1 CS CSE1L CSF1R CSGALNACT2 CSK CSNK1G1 CSNK1G2 CSRNP2 CSRP1 CST3 CSTB CTBP1 CTDSP1 CTF1 CTLA4 CTNNA1 CTNNB1 CTNNBIP1 CTNNBL1 CTPS1 CTSA CTSD CUEDC2 CUL1 CUL7 CUL9 CWH43 CX3CR1 CXCL14 CXCL6 CYB5R4 CYC1 CYP11A1 CYP27B1 CYP3A4 DAB2 DAG1 DALRD3 DAP DAPK2 DARS2 DAZAP1 DBF4B DCK DCLK2 DCLRE1A DCLRE1B DCP1A DCTD DCTN2 DDAH1 DDHD2 DDX10 DDX24 DDX27 DDX39A DDX42 DDX43 DDX47 DDX5 DDX50 DDX54 DDX60 DEAF1 DECR1 DECR2 DEK DENND1B DENND2A DENND3 DENND4A DENND4B DENND5A DENND6B DENR DEPP1 DERA DERL2 DESI2 DGCR2 DGKG DGKQ DGUOK DHDDS DHFR DHRS7B DHTKD1 DHX15 DHX29 DHX9 DIMT1 DIPK1A DKC1 DKK1 DKK2 DLAT DLG2 DLG3 DLGAP5 DMTF1 DNAH7 DNAI4 DNAJC1 DNAJC2 DNAJC24 DNAJC6 DNAJC8 DNAJC9 DNALI1 DNM2 DNMT3A DNMT3B DOCK3 DONSON DOP1A DPH2 DPT DPYSL2 DR1 DRC11 DRC9 DSC3 DTL DTNA DTX3 DUOX1 DUS1L DUSP11 DUSP6 DVL1 DYM DYNC1LI1 DYNLL1 DYNLRB1 DYNLT1 DYRK1A DYRK1B DZANK1 E2F5 EBAG9 EBF2 EBNA1BP2 EBP ECHDC1 ECHS1 ECI2 EDC3 EDF1 EDN1 EED EEF1A1 EEF1A2 EEF1B2 EEF1D EFCAB14 EFHD1 EFNA5 EFS EGFL6 EGFL7 EGR1 EHBP1 EHD2 EHD4 EIF2B1 EIF2B2 EIF2B5 EIF3F EIF3J EIF4A1 EIF4A3 EIF4B EIF4EBP1 EIF4G2 EIF4H EIF5 EIF5A EIF5A2 ELAVL1 ELL2 ELOVL1 ELOVL4 ELOVL6 ELP1 ELP5 EMC6 EMC7 EMC8 EMC9 EML2 ENAH ENC1 ENDOG ENDOU ENG ENGASE ENO1 ENO3 ENOPH1 ENPP4 ENTPD7 ENTREP1 EOLA2 EP400 EPB41L1 EPB41L2 EPB41L4A EPB41L5 EPHA3 EPHB1 EPRS1 EPS15 EPS8L1 ERCC1 ERCC2 ERG28 ERGIC3 ERLIN1 ERO1B ERP29 ESD ESPL1 ETF1 ETFB ETNK1 ETNK2 ETS1 ETV3 EVC EVI5 EXOSC4 EXOSC7 EXOSC8 EXT1 EXT2 EXTL1 EYA3 EZH2 F3 FABP3 FABP5 FAF2 FAM111A FAM117A FAM120A FAM149A FAM162A FAM171A1 FAM216A FAM234B FAM3A FAM53C FAN1 FANCE FANCL FAP FARP1 FARS2 FASN FASTKD1 FASTKD3 FASTKD4 FBXL4 FBXL7 FBXO11 FBXO21 FBXO40 FBXO42 FCGR2A FDFT1 FDPS FFAR3 FGD2 FGF1 FGF5 FGL2 FH FHOD3 FILIP1L FIRRM FIS1 FJX1 FKBP10 FKBP1A FKBP2 FKBP3 FKBP4 FKTN FLOT2 FLT1 FLT3LG FMNL1 FMO4 FN3KRP FNBP4 FNDC3A FNDC3B FNTA FOLR3 FOSL1 FOSL2 FOXA1 FOXD2 FOXJ2 FOXM1 FOXO4 FPR3 FRG1 FRMPD1 FRMPD4 FRY FSTL1 FTL FUZ FXYD6 FYB1 FZD4 FZD6 G3BP2 G6PC3 GABRA1 GABRA4 GABRG2 GADD45GIP1 GAK GAL3ST1 GALNT11 GALNT7 GAN GAR1 GART GAS2L1 GAS6 GATA6 GATD3 GBX2 GCAT GCHFR GCK GCLM GDAP2 GDE1 GDF10 GDF15 GDI2 GEMIN4 GEMIN6 GFAP GFPT1 GFUS GGCX GGPS1 GGT5 GIN1 GINS1 GINS2 GJA4 GLB1 GLE1 GLI1 GLIPR1 GLOD4 GLRX3 GLRX5 GLT8D1 GM2A GMDS GNA11 GNAQ GNAS GNAZ GNB2 GNE GNG12 GNG13 GNG5 GNL3 GNPDA1 GOLGA7 GOLPH3 GOSR2 GPATCH2L GPATCH3 GPD1L GPI GPN1 GPN2 GPR132 GPR137B GPR161 GPR176 GPR37L1 GPR65 GPR87 GPRC5A GPRIN2 GPX2 GRAP2 GRHL2 GRHPR GRIA1 GRK3 GRM5 GRN GRTP1 GSDMB GSTA3 GSTA4 GSTM3 GSTM4 GTF2F1 GTF2H4 GTF2H5 GTF3C5 GTPBP2 GTPBP8 GTSE1 GULP1 GYG1 GYS2 H1-0 H1-10 H1-2 H2AC18 H2BC11 HADHA HAPLN2 HARS1 HARS2 HAT1 HAUS4 HAUS6 HCFC1 HDAC2 HDAC5 HEATR1 HECTD3 HEMK1 HEMK2 HES1 HES2 HEXA HEXB HEY1 HEY2 HGD HHAT HIF1A HIF3A HIGD1A HJURP HK1 HMGA1 HMGCL HMGCR HMGN4 HMMR HNRNPA0 HNRNPA1 HNRNPA2B1 HNRNPA3 HNRNPAB HNRNPC HNRNPF HNRNPH1 HNRNPK HNRNPM HNRNPR HNRNPUL1 HOXA10 HOXA2 HOXA3 HOXA4 HOXC11 HOXD9 HP HPCAL1 HPGDS HPR HPS1 HPS6 HRAS HRC HRH3 HSBP1 HSD17B12 HSD17B14 HSD17B6 HSF2 HSP90AA1 HSP90B1 HSPA8 HSPB1 HSPBAP1 HSPD1 HSPG2 HYAL4 HYI HYOU1 IARS2 IBTK ICAM3 ICE2 ICMT IDI1 IER3 IFIH1 IFRD2 IFT140 IFT27 IGBP1 IGF1R IGF2BP2 IGF2R IGFBP4 IGFBP5 IGSF6 IGSF9B IK IKZF3 IL10RA IL12RB2 IL16 IL18 IL23A IL2RA IL36R IL4R IL7R ILK IMP3 IMPDH1 IMPDH2 INA ING3 ING4 INHBA INPP5B INPPL1 INTS12 IPO5 IQCE IQGAP1 IQGAP2 IQSEC2 IQSEC3 IRAK1 IRF1 IRF9 ISOC2 ITGA9 ITGAE ITGB1 ITGB1BP1 ITGB1BP2 ITGB3BP ITGB5 ITGB6 ITM2C ITPK1 ITPKA ITPKC ITPR2 ITSN2 JADE1 JADE3 JARID2 JCAD JHY JOSD1 JPT1 JTB KANK2 KANSL1L KAT5 KAT8 KATNBL1 KBTBD11 KBTBD4 KCNA5 KCNAB2 KCNC4 KCNK2 KCNMA1 KCNMB2 KCNMB4 KCNN1 KCNN4 KCNV1 KCTD13 KDELR2 KDM2A KDM3B KDM5C KDR KHDRBS2 KHDRBS3 KHSRP KIAA0319 KIAA0513 KIF14 KIF15 KIF16B KIF1A KIF1C KIF20A KIF22 KIF2C KIF3C KIF4A KIF5A KIFC1 KITLG KLC1 KLF12 KLF13 KLF2 KLF8 KLHL26 KLHL4 KLK7 KLKB1 KMT2B KNL1 KPNA2 KPNA4 KRT10 KRT18 KRT23 KRT32 KRT37 KRT5 KRT7 KRT8 LAG3 LAMB1 LAMB4 LAMC1 LAMP1 LAMP5 LAMTOR2 LAPTM4A LARGE1 LARP4 LARS1 LASP1 LAT2 LATS1 LBR LDAH LDB3 LDLRAD4 LEMD3 LGALS1 LHCGR LIG1 LIG3 LIMK1 LMAN2L LMBR1L LMF2 LMNB1 LMOD1 LMTK2 LNPEP LOXL2 LPAR1 LPP LPXN LRIF1 LRIG2 LRP10 LRP6 LRPAP1 LRRC15 LRRC20 LRRC40 LRRC59 LRRC8E LRRFIP1 LRRN3 LSAMP LSG1 LSM1 LSM2 LSM3 LSM4 LSM7 LST1 LTB LTBP2 LTBP3 LTBR LUZP1 LY6E LY6H LYPLA1 LYVE1 MACF1 MACROD1 MAFF MAGEF1 MAGOHB MAK16 MAN2A2 MAN2B1 MANEA MAP1S MAP2K3 MAP3K11 MAP3K13 MAP3K2 MAP4K4 MAP7D3 MAP9 MAPK7 MAPK8 MAPK8IP1 MAPKAP1 MAPKAPK2 MAPRE2 MARCKS MARK4 MAT2A MATCAP2 MATN1 MBNL1 MBTD1 MBTPS1 MC4R MCF2L MCM10 MCM4 MCM7 MCTS1 MDH2 MDN1 ME2 ME3 MEA1 MEAK7 MED1 MED14 MED16 MED20 MED25 MED4 MED9 MEF2D MEGF6 MELK MEN1 MET METAP2 METTL13 METTL16 METTL17 METTL18 METTL22 METTL5 MEX3D MFAP2 MFAP5 MGAT3 MGAT4C MGMT MIA2 MICU1 MICU2 MIF MILR1 MINDY1 MIS18A MKNK1 MKRN2 MLF1 MLF2 MMACHC MMP17 MMP2 MMP27 MMP9 MMRN2 MOCS1 MORC4 MOXD1 MPDU1 MPG MPHOSPH10 MPI MPRIP MPZL1 MRFAP1L1 MRPL12 MRPL16 MRPL17 MRPL19 MRPL20 MRPL23 MRPL33 MRPL39 MRPL46 MRPL57 MRPS2 MRPS34 MRPS35 MRPS7 MRS2 MRTFA MS4A2 MSN MT2A MTA2 MTDH MTERF4 MTF1 MTG1 MTHFD1 MTNAP1 MTSS1 MTUS2 MUC5B MVP MX1 MXRA5 MYCL MYCN MYCT1 MYDGF MYF5 MYH7B MYL12B MYO15B MYO16 MYO19 MYO1D MYOM2 MYOZ3 MYRF MZB1 MZT2A N4BP2L1 N4BP3 NAA10 NAA35 NABP2 NACA NACAD NAE1 NAGLU NAP1L1 NAP1L2 NAPA NAV3 NAXD NCAPG2 NCAPH NCBP1 NCBP2 NCKIPSD NCOR2 NCR3 NDE1 NDOR1 NDRG4 NDUFA1 NDUFA3 NDUFA8 NDUFAF1 NDUFB1 NDUFB11 NDUFB3 NDUFC1 NDUFS1 NDUFS8 NEDD4 NEDD4L NEK11 NEK4 NEK9 NELFA NELFB NELFCD NENF NET1 NEU3 NEUROD6 NFE2 NFE2L2 NFKBIE NGF NHERF1 NHLH2 NHLRC2 NIBAN1 NIF3L1 NINJ1 NIPBL NIPSNAP2 NME4 NME7 NMU NNT NOL11 NOL8 NOL9 NOLC1 NOP16 NOP56 NOSIP NOTCH2 NOVA2 NPC2 NPHP4 NPIPA1 NPIPB3 NPLOC4 NPM1 NPTX2 NQO1 NR0B2 NR2E1 NR2F1 NR6A1 NRAS NRBP1 NRDC NRG2 NRIP1 NRSN2 NRXN1 NRXN2 NSA2 NSD2 NSD3 NSF NSG2 NSMF NUCKS1 NUDCD3 NUDT1 NUDT13 NUFIP1 NUMA1 NUP107 NUP155 NUP160 NUP188 NUP50 NUP62 NUP88 NUP93 NXF3 OARD1 OAS1 OGA OGFOD1 OGN OGT OLA1 OLFML2A OLFML2B OLR1 OMG OR12D3 ORAI2 ORAI3 ORC2 ORC5 OSBPL10 OSBPL1A OSBPL8 OSGIN1 OTUB1 OTULINL OXA1L OXLD1 OXSR1 P2RY1 P2RY2 P4HA1 PAFAH1B3 PAICS PAK2 PAK6 PALLD PAPOLG PAPPA PAQR4 PAQR6 PARM1 PARP11 PARP8 PARPBP PARVB PATZ1 PAXIP1 PBK PBLD PCBD1 PCCB PCDH12 PCDH17 PCGF1 PCGF3 PCLAF PCLO PCM1 PCMT1 PCMTD2 PCNA PCNX4 PCSK7 PCYOX1L PCYT1B PCYT2 PDCD6IP PDE2A PDE4A PDE5A PDE6B PDHX PDIA2 PDK2 PDK4 PDLIM2 PDLIM4 PDPN PDZD2 PEBP1 PEF1 PEG3 PELI1 PEMT PEX10 PEX16 PEX5L PFAS PFKP PFN1 PGAM1 PGBD5 PGLS PGM3 PGM5 PGRMC1 PHACTR1 PHB2 PHC2 PHC3 PHF20 PHF24 PHF8 PHKG1 PHYH PI4K2A PIAS2 PIEZO1 PIGB PIGO PIGR PIK3C2G PIK3R4 PIM2 PIN1 PINK1 PIP4K2B PIR PITRM1 PITX2 PKD1 PKD2 PKMYT1 PKN1 PKP4 PLA2G12A PLA2G15 PLA2G3 PLA2R1 PLAGL2 PLCG1 PLCG2 PLCXD1 PLD2 PLEC PLIN3 PLK1 PLK2 PLK3 PLPPR1 PLXNB1 PMM2 PMP2 PNMA2 PNP PNPLA2 PNPLA4 POF1B POFUT1 POGZ POLA2 POLB POLD4 POLE POLE2 POLM POLR1C POLR2A POLR2C POLR2D POLR2G POLR2H POLR2L POLR3C POLR3D POLR3E POP5 POU3F3 POU6F1 PPA1 PPA2 PPARGC1A PPDPF PPFIBP1 PPIA PPIE PPIH PPP1CA PPP1R12A PPP1R8 PPP2R2A PPP2R5C PPP4R1 PPP4R2 PPP6R2 PPWD1 PRC1 PRDM1 PRDM10 PRDX1 PRDX4 PRDX6 PRELP PRG4 PRIM1 PRKAA1 PRKAR1A PRKAR2A PRKCA PRKCD PRKCZ PRKDC PRMT1 PRMT5 PRODH PRPF3 PRPF31 PRPF40A PRRC2A PRRC2C PRRG2 PRUNE1 PRUNE2 PSD PSG2 PSIP1 PSMA3 PSMA4 PSMA5 PSMA7 PSMB10 PSMB5 PSMB6 PSMC3 PSMC3IP PSMC6 PSMD12 PSMD14 PSMD2 PSMD3 PSMD4 PSMD9 PSME1 PSME2 PSME3 PSME4 PSMG1 PSMG2 PSPH PTAFR PTBP1 PTBP2 PTDSS1 PTER PTGER4 PTGES PTGES2 PTGES3 PTGIS PTGS1 PTK6 PTMA PTOV1 PTP4A2 PTP4A3 PTPN1 PTPN12 PTPN2 PTPN9 PTPRC PTPRD PTPRF PTPRK PTPRR PTPRU PUF60 PUM1 PURA PUS1 PVALB PWP1 PWP2 PXMP2 PYCR1 PYGL PYGM PYGO1 QSOX1 RAB11A RAB14 RAB1B RAB26 RAB27A RAB40C RAB5A RAB5IF RAB6A RAC1 RACGAP1 RAD17 RAD51D RAD52 RAD54B RAD9A RADX RAE1 RAF1 RAI2 RALA RALB RALGAPA1 RALGAPB RALGPS1 RAN RANBP1 RAP1A RAP1GAP RAP2B RAPGEF3 RAPGEF5 RAPGEFL1 RARA RARG RARRES2 RASA3 RASGRP2 RASSF4 RBBP4 RBBP6 RBCK1 RBFOX2 RBM10 RBM14 RBM22 RBM28 RBM3 RBM41 RBM42 RBM47 RBM5 RBMS1 RBMS3 RCAN1 RCAN3 RCC1L RCN1 RCN2 RECQL RECQL4 RECQL5 REEP4 RER1 RERE RETREG3 REXO2 RFC2 RFC3 RFC4 RFK RFTN1 RFWD3 RFX2 RFX3 RGS12 RGS3 RGS5 RGS9 RHBDL1 RHOBTB1 RHOC RHOF RHOT2 RIMS3 RIPK1 RLN2 RNASEH2A RND2 RNF10 RNF121 RNF139 RNF141 RNF144A RNF167 RNF216 RNF24 RNF31 RNF43 RNF44 RNFT2 RNPEPL1 ROBO4 ROCK1 ROGDI ROR1 RORC RPGRIP1L RPH3AL RPIA RPL11 RPL13A RPL14 RPL17 RPL19 RPL22 RPL24 RPL26L1 RPL30 RPL32 RPL35 RPL35A RPL36 RPL36AL RPL37 RPL37A RPL38 RPL41 RPL6 RPL7A RPLP0 RPLP2 RPRD1A RPRD2 RPS13 RPS14 RPS15A RPS16 RPS19 RPS2 RPS20 RPS23 RPS24 RPS27A RPS29 RPS3 RPS4X RPS5 RPS6KB2 RPS8 RPSA RPUSD2 RRAD RRAGA RRAGC RRP1B RRP9 RRS1 RSAD1 RSRC1 RTF1 RTN2 RUBCNL RUSC2 RUVBL1 RXYLT1 S100A11 S100A13 S100A5 S1PR5 SAC3D1 SACK1E SAFB SAMD4A SAMM50 SAP30L SAR1A SART1 SART3 SASH3 SATB2 SAXO6 SCAF8 SCAMP4 SCAND1 SCARF1 SCCPDH SCD SCEL SCGB1D2 SCN1A SCN4A SCN7A SCNN1A SCNN1D SCO2 SCYL2 SDAD1 SDC1 SDHA SEC11A SEC13 SEC14L1 SEC16A SEC22A SEC23A SEC23IP SEC24C SEC61B SEC61G SEC63 SECTM1 SELE SELENOT SEMA3A SEMA4D SEMA6C SENP3 SENP6 SEPHS1 SERBP1 SERP1 SERPINB1 SERPINB3 SERPINB4 SERPINB7 SERPINE1 SET SETD2 SETD5 SF3B5 SFMBT1 SFN SFPQ SGCB SGK2 SGPL1 SH2D3A SH3GL2 SH3PXD2A SHANK2 SHB SHISAL1 SHLD2 SHMT1 SHOC2 SIGLEC7 SIGLEC8 SIGLEC9 SIRT1 SIRT4 SIRT7 SIVA1 SIX1 SKIC2 SKIC8 SKP1 SKP2 SLC10A3 SLC12A5 SLC14A2 SLC15A1 SLC15A3 SLC16A10 SLC16A7 SLC17A5 SLC20A1 SLC22A5 SLC25A11 SLC25A13 SLC25A15 SLC25A22 SLC25A3 SLC25A46 SLC25A6 SLC27A5 SLC27A6 SLC2A6 SLC30A9 SLC31A2 SLC33A1 SLC35B1 SLC35D2 SLC35E1 SLC38A1 SLC38A7 SLC39A14 SLC44A1 SLC4A1AP SLC52A1 SLC52A2 SLC5A1 SLC5A6 SLC67A2 SLC68A1 SLC6A11 SLC6A14 SLC6A8 SLC7A1 SLC7A10 SLC7A6 SLC8A2 SLC9A7 SLCO2A1 SLCO2B1 SLITRK2 SLITRK3 SLK SMAGP SMARCC1 SMARCD2 SMARCE1 SMC3 SMC4 SMCHD1 SMIM7 SMO SMOX SMS SMTN SMURF2 SNAI1 SNAPC1 SND1 SNF8 SNRNP25 SNRNP40 SNRPA1 SNRPB SNRPC SNRPD1 SNRPD3 SNRPE SNRPF SNRPG SNU13 SNUPN SNW1 SNX16 SNX19 SNX2 SNX5 SNX6 SNX7 SOCS7 SOWAHC SOX13 SOX21 SOX3 SOX4 SP1 SP140 SP3 SP4 SPAG16 SPAG7 SPATA7 SPDL1 SPEG SPIDR SPINT1 SPOCK3 SPRED2 SPRYD7 SPTAN1 SPTB SREK1IP1 SRF SRGAP2 SRM SRP54 SRP72 SRPK2 SRPK3 SRPRA SRPRB SRRD SRRT SRSF11 SRSF3 SSR1 SSR4 SSRP1 ST3GAL2 STAG1 STAG2 STAMBP STEAP1B STIM1 STK25 STK4 STMN1 STMN4 STT3A STUB1 STX3 STX7 STXBP2 STXBP5L SUCLG1 SUGP1 SULF1 SULT1B1 SULT1E1 SULT2B1 SUMO3 SUOX SUPT16H SUPT7L SUPV3L1 SURF2 SUSD4 SVEP1 SYDE1 SYMPK SYNGR1 SYT17 SYT5 SZT2 TACC3 TAF1 TAF10 TAF12 TAF4B TAF9B TALDO1 TANK TAOK2 TAPBP TARDBP TAS2R16 TATDN2 TBC1D10B TBC1D13 TBC1D16 TBC1D17 TBC1D4 TBC1D5 TBCA TBCB TBCD TBKBP1 TBL1X TBPL1 TBX19 TBX5 TCEA1 TCEA2 TCERG1 TCF15 TCF20 TCF3 TCF7L1 TCN1 TDG TDP1 TDRKH TECR TEF TENM3 TENT4A TENT5A TENT5C TERF2IP TERT TES TESK1 TET3 TEX10 TFAM TFAP2C TFB2M TFDP1 TFE3 TFG TFPI2 TFR2 TGFBI THADA THAP11 THAP3 THAP7 THBS3 THEMIS2 THOC1 THOC5 THOC6 THUMPD2 THYN1 TIGAR TIMCC TIMELESS TIMM23 TIMM8A TIMM9 TIMP4 TIPIN TK1 TKFC TKT TLCD3A TLE1 TLE4 TLN1 TLN2 TLR8 TM4SF5 TM6SF1 TM7SF2 TM9SF2 TM9SF3 TMBIM6 TMCO1 TMED1 TMED10 TMED2 TMEM106B TMEM106C TMEM109 TMEM11 TMEM126B TMEM158 TMEM176B TMEM185B TMEM204 TMEM258 TMEM259 TMEM260 TMEM33 TMEM35A TMEM39B TMEM41B TMEM50A TMEM53 TMEM59 TMEM8B TMEM97 TMOD1 TMPO TMX1 TMX2 TNF TNFRSF10B TNFRSF11A TNFRSF12A TNFSF14 TNFSF15 TNK2 TNN TNNC1 TNNI3 TNNT3 TOMM22 TOP1 TOP2A TOP2B TOP3B TOP6BL TP53BP1 TP63 TP73 TPD52L1 TPI1 TPM2 TPRKB TPST2 TPX2 TRA2B TRAM2 TRAPPC3 TRAPPC8 TREX2 TRIB3 TRIM26 TRIM28 TRIM5 TRIM62 TRIP12 TRIP13 TRMT112 TRMT13 TRMT2A TRPC4 TRPC6 TRPM1 TSC2 TSC22D2 TSEN2 TSKS TSKU TSLIG3A TSNAX TSPAN14 TSPAN2 TSPAN4 TSPAN6 TSPYL1 TSPYL5 TSR3 TSSC4 TST TTC1 TTC39A TTK TTLL7 TTYH1 TUBB TUBB2B TUBB3 TUBB4A TUBB6 TUBGCP2 TUBGCP4 TUFT1 TUG1 TUSC2 TUT7 TXK TXLNA TXN TXNDC9 TXNL4A TXNRD1 TYK2 TYMP TYMS U2AF2 UBA6 UBAP2 UBAP2L UBE2A UBE2D3 UBE2E1 UBE2S UBE2V2 UBE2W UBE4B UBIAD1 UBL3 UBOX5 UBQLN2 UBR4 UBR5 UBXN7 UCK2 UCP3 UEVLD UGCG UGDH ULK1 UNC50 UPP1 UQCR10 UQCR11 UQCRFS1 UQCRQ USO1 USP1 USP19 USP22 USP27X USP33 USP49 USP5 UTP18 UTP3 VAMP3 VANGL1 VAPA VARS1 VAV2 VBP1 VCP VDAC1 VEZF1 VILL VIPAS39 VIPR2 VKORC1 VNN2 VOPP1 VPS11 VPS26A VPS35 VPS37C VPS45 VPS4A VRK1 VSIG4 VTI1B VTN WASHC4 WASL WDR1 WDR45 WDR59 WDR6 WDR76 WIPI2 WNK1 WNT7A WT1 WWC2 XBP1 XPO1 XPO6 XPO7 XPOT XRCC1 XRCC5 YEATS2 YEATS4 YIF1A YIPF4 YLPM1 YRDC YTHDF2 YTHDF3 ZBED5 ZBTB10 ZBTB33 ZBTB44 ZC3H11A ZC3H13 ZC3H14 ZC3H4 ZC4H2 ZCCHC14 ZDHHC13 ZDHHC24 ZDHHC6 ZDHHC7 ZEB1 ZFHX3 ZFP36 ZFP64 ZFR2 ZKSCAN3 ZKSCAN4 ZKSCAN8 ZMIZ2 ZMPSTE24 ZMYM1 ZMYND10 ZMYND11 ZMYND8 ZNF10 ZNF117 ZNF154 ZNF180 ZNF189 ZNF215 ZNF217 ZNF22 ZNF225 ZNF226 ZNF232 ZNF235 ZNF250 ZNF253 ZNF264 ZNF280D ZNF282 ZNF292 ZNF32 ZNF324 ZNF334 ZNF337 ZNF343 ZNF391 ZNF440 ZNF442 ZNF516 ZNF550 ZNF574 ZNF580 ZNF609 ZNF623 ZNF696 ZNF710 ZNF711 ZNF74 ZNF75D ZNHIT2 ZNHIT3 ZSCAN18 ZSCAN5A ZW10 ZWINT ZXDC
